Paper: PMC5093980
Source: Rummagene, which extracts columns of genes from supplementary tables. Genes are given as human symbols even where the study used another organism, and not in the table's order.

Column: 12940_2016_Article_187.nxml--Gene_symbol
Caption: From the regression and GSEA analyses, we defined a core set of **2**  List of 25 genes in the core gene set that were differentially expressed in two independent GEO data setsTruckerGNAQCTR9HSP90AA1MLH1FNBP4ACP1MDC1LEF1LPIN1RBM5MAN1A1ZFP161HSPA8PRIM1STAT1CITED2APLP2DDX3YHLA-DMADOCK9EML3GPBAR1USP34ZNF589CTAGE5
Genes (25): ACP1, APLP2, CITED2, CTR9, DDX3Y, DOCK9, EML3, FNBP4, GNAQ, GPBAR1, HLA-DMA, HSP90AA1, HSPA8, LEF1, LPIN1, MAN1A1, MDC1, MIA2, MLH1, PRIM1, RBM5, STAT1, USP34, ZBTB14, ZNF589
